Paper: PMC12776198
Source: Rummagene, which extracts columns of genes from supplementary tables. Genes are given as human symbols even where the study used another organism, and not in the table's order.

Column: tcr-14-12-8600.nxml-Table_4-Protein
Genes (10): SNF8, TSG101, UBAP1, VPS25, VPS28, VPS36, VPS37A, VPS37B, VPS37C, VPS37D
